Paper: PMC12001498
Source: Rummagene, which extracts columns of genes from supplementary tables. Genes are given as human symbols even where the study used another organism, and not in the table's order.

Column: 12915_2025_2210_MOESM2_ESM.xlsx-Table_S2-Unnamed_5
Genes (6): BCL2, CD163, VWF, MPEG1, GATA4, AQP4
